Gene lists read by software from the paper's tables and supplementary files (Rummagene). Names were converted to human gene symbols, whatever the organism studied; row order is not kept.

Genes (6): BTG2 CHORDC1 CTSD HMGB3 MT1E PHYHD1
Column: DataSheet1.docx-0-Gene

Paper: PMC12149094
